Source: Rummagene, which extracts columns of genes from supplementary tables. Genes are given as human symbols even where the study used another organism, and not in the table's order.

Genes (353): ACLY, AKAP8L, AMIGO3, ANGEL2, ANKH, ANO9, APOB, APOBEC1, APPL1, AQP3, ARID4B, ARL6, ARL6IP1, ARPC5L, ASCC1, ATF4, ATG3, BACE2, BAD, BANF1, BARHL2, BBS2, BMAL1, BMP5, BRIP1, C15orf62, CACNA1C, CACNA1H, CACNB2, CADM2, CAMK2A, CAPN1, CASK, CBFA2T3, CC2D2A, CCNT2, CD200, CDH1, CDK1, CELSR1, CER1, CFLAR, CHCHD10, CHRNA9, CHST12, CLEC4D, CMPK1, COX18, CRLF3, CUX2, CXCL12, CXCL3, CXCL9, CXCR2, CYP26B1, DAAM2, DAPK2, DEDD2, DEFB114, DLG5, DRG1, EDA2R, ELOVL1, EML2, EPHA7, EPS8, ERCC2, ESR1, EVL, EZR, FARSA, FBLN1, FBXW4, FBXW7, FCER1G, FCGR2B, FGF1, FGF2, FGF6, FGF8, FIS1, FOLR1, FOS, FOXC1, FOXD1, FOXP3, G6PD, GABRA4, GATA1, GH2, GHRL, GNAT1, GOLGA4, GPC3, GPIHBP1, GPR65, GPS2, GPSM2, GRAMD4, GRAP2, GREB1L, GREM1, GRN, GRSF1, GSTM2, GUCA1A, GZMA, H1-1, H2AZ1, HAUS4, HBG1, HECTD3, HECW2, HES5, HEY2, HGD, HIF1A, HK2, HMOX1, HOMER2, HOXD8, HSPA1A, HSPA1B, HTR2C, HTRA2, IDH1, IDO1, IER5, IFNA13, IGF2, IGFBP5, IGFBP7, IGSF9, IL10RA, IL13, IL19, IL1B, IL26, IL6, ING3, INHBA, IPPK, IRAK1, ISL2, ITGAV, ITGB2, JADE1, JAK2, KCNS1, KCNS3, KCTD13, KDM1A, KDM5A, KHSRP, KIF11, KLK6, KRI1, KRTAP1-4, LAMP1, LHFPL5, LHX2, LRP8, LYN, MACIR, MACROH2A1, MAP1LC3B2, MAP3K7, MAPK15, MCF2L, MEF2C, MID1, MISO1, MLH1, MMP9, MRPS9, MSR1, MTM1, MTOR, MUL1, MYADM, MYD88, MYOC, NADK, NALF1, NARS1, NBEAL2, NCS1, NDRG2, NEUROD1, NFASC, NFE2L2, NFKB1, NGF, NHEJ1, NHLRC3, NKX6-1, NLGN1, NLRC5, NLRP10, NOD2, NOL12, NOS1, NPM1, NR2E1, NR4A2, NRARP, NRP1, NSFL1C, NT5E, NTRK2, NTRK3, NUCLEOLIN, NUP155, OGDH, OR2T35, OR6C1, PAK1, PANK3, PAPOLB, PAQR5, PCK1, PDCD1, PDCL3, PDGFRB, PDX1, PFKL, PIK3R1, PILRB, PKIB, PLAAT1, PLCG1, PLN, PLXNB1, PML, PMP22, POU3F2, POU4F3, PPP1R14B, PPP3CB, PRKACG, PRPS1, PRR5L, PSMA1, PSMA5, PSMB2, PSMD1, PSMD3, PSMD5, PSMD7, PSMD8, PTH, PTPRC, PYGL, RAB11FIP1, RAB13, RAB29, RALB, RAP1A, RASA2, RASAL2, RBM19, RGPD1, RGPD6, RIPK1, RIT2, RND1, RNF141, RNF144B, ROCK1, RPS3, RPS7, RRM1, RSPO2, RTKN2, S1PR5, SAFB, SCO1, SEH1L, SELE, SEMA3F, SETMAR, SETX, SHFL, SHISA6, SLC5A7, SLC9C2, SLIT2, SMAD1, SNW1, SNX33, SOAT2, SOCS5, SPARC, SPATA31D3, SPDYA, SPI1, SPOCK3, SRC, SRF, SRSF6, SSBP2, SSTR4, STAT5A, STOML2, STXBP4, SULF1, SULF2, SYNJ1, TACSTD2, TBC1D4, TBX20, TCTN1, TFEC, TFPI, TFRC, THBS1, TIAM1, TIMM21, TMEM237, TMEM79, TMEM8B, TNFAIP3, TNFRSF14, TNFRSF1A, TNFRSF4, TNKS2, TPCN1, TRAPPC11, TREM2, TRMT112, TRPV2, TXK, TYSND1, U2AF1, UBE2B, UBQLN1, UCHL1, UCP1, UHRF1, VANGL2, VASH2, VILL, WNK1, XDH, XPO4, XRCC4, YWHAB, ZBTB16, ZFP36, ZFP36L1, ZNF207, ZNF683, ZNHIT3
Column: bt-30-1-98-supple2.xlsx-GO_BP-Unnamed_377

Genes (353): ABL1, ABL2, ACIN1, ADIPOQ, AGTRAP, AGXT2, ALAD, ALDH1A2, ALDH1A3, ANXA7, APOBEC3H, APP, ARAF, ARHGEF10, ARHGEF39, ARK2C, ARL5B, ASB2, ATF4, ATP1A2, ATP5MC3, ATP6V0D1, ATP7A, ATRX, BAD, BAX, BCL6, BFAR, BGLAP, BID, BMP10, BMP7, BRAF, BRWD3, BTG2, C7, CACNA1D, CAMK2B, CAPN2, CARS2, CAV3, CBFB, CCDC88A, CCN1, CD164, CD4, CD80, CD9, CDC6, CECR2, CERS2, CFLAR, CLIP1, CNFN, CNOT1, CNOT9, CRB2, CRIPTO, CUEDC2, DCSTAMP, DERL2, DNAJC5, EPHA8, EPS15, EREG, ETFBKMT, EXOC6B, FASN, FBXL2, FBXO7, FERRY3, FEZ2, FEZF1, FGD2, FGF2, FGF4, FGF7, FGF9, FGFR1, FLT3, FMN1, FMR1, FOLR2, FOXO1, FOXP2, FOXP3, FUT8, GATA2, GGNBP2, GHR, GLDN, GLYATL2, GOLGA2, GPC1, GSK3A, GSTP1, GUCA1B, GUCY2D, HBG2, HCAR2, HCFC1, HCK, HDAC2, HEPACAM, HIF1A, HIPK2, HK2, HMGB1, HOMER1, HOXD9, HSPA1B, HTR6, ICAM1, IDH2, IFIH1, IFNA14, IFT54, IGFBP7, IKZF3, IL12A, IL13, IL13RA2, IL15, IL1R1, IL27, ING2, INPP5D, INPP5F, INPPL1, INS, IRAK2, IRAK4, IREB2, IRS1, JAK2, JMJD8, KCNA5, KCNE2, KCNH4, KCNK15, KCNS2, KEL, KIF18A, KIFC1, KL, KRTAP19-8, LARS1, LHX3, LIMA1, LMF1, LRRC7, LRRTM3, LY96, LYN, LYZ, MACF1, MAGEA2B, MAP2K1, MAPK8IP2, MAPK8IP3, MAPKAPK3, MED31, MFNG, MIF, MIS12, MKKS, MMP1, MMP12, MORF4L2, MPO, MRPS6, MSH6, MTOR, MYD88, MYH2, MYH9, NAA50, NCBP3, NCK1, NDN, NDUFC2, NFKBIA, NGFR, NIBAN2, NODAL, NOP53, NPY, NR0B2, NR4A1, NSUN2, NTHL1, NTRK3, NTSR1, NUBP1, NUMA1, NUMB, NUP62, OPHN1, OR4A47, OR52B2, OR6C75, OR8U8, OTUB1, P2RY12, PACSIN3, PALB2, PCK2, PCM1, PCSK9, PDE3A, PDE3B, PDE4B, PGAM1, PGAM2, PIK3R2, PINX1, PKIB, PLA2G12B, PLCG2, PLEKHA1, PLN, PLXNB1, PLXNB3, PLXND1, PMEPA1, POM121L12, PPBP, PPCS, PPY, PRAMEF7, PRKAG3, PRKCE, PRNP, PROK2, PRPS2, PRTN3, PSMA2, PSMA6, PSMB3, PSMD2, PSMD7, PSMD8, PSMD9, PTCH1, PTGS1, PTK2, PTN, PYGM, RAB27A, RAB7B, RAB8A, RAN, RARA, RBM8A, RC3H2, REG3A, RGCC, RGPD2, RGS17, RHOA, RHOU, RIMBP2, RIPK2, RPA4, RPL7, RPS19, RPS27L, RPS3, RPS8, RS1, SASH3, SELL, SEMA4A, SEMA5A, SEMA6A, SERPINF1, SFPQ, SH3GL3, SHANK2, SHH, SHROOM3, SLA2, SLC17A8, SLC5A5, SMAD2, SMAD3, SMN1, SMPD3, SNX13, SPATA31A6, SPATA31D1, SPP1, SRC, SRF, SRGAP2C, SRPX2, ST8SIA6, STAT3, STC1, STOX1, STRBP, STX1A, STXBP5L, STXBP6, SUMO1, SUN2, SYNJ1, SYNJ2, SYT11, SYT17, TBL1XR1, TEX14, TFPI2, TGFB1, TGFB2, TGS1, THADA, THY1, TMSB10, TNFAIP3, TNFRSF1B, TNR, TOMM40L, TOMM5, TREM2, TREML2, TRIM15, TRIM2, TRMT10A, TYROBP, UCN, UCP2, UNC80, USP2, USP27X, USP33, VPS51, WARS1, WASF1, WASHC2C, WDR1, WDR77, WIPF3, WLS, WNK1, WNK4, XAB2, XIAP, XRCC5, YWHAE, ZIC3, ZNF106, ZNF16
Column: bt-30-1-98-supple2.xlsx-GO_BP-Unnamed_378

Genes (354): ABL1, ACTN1, ACTN3, AIMP2, AKAP6, AKAP8L, AKT1, ALDH1A3, ALKAL1, ALMS1, ANAPC4, ANAPC5, ANXA3, AOC2, APOBEC1, APP, APRT, AR, ARHGAP1, ARHGEF12, ARHGEF7, ARL2, ARV1, ASAH2B, ATAD2, ATP11A, ATP1A3, ATP1B1, ATP6AP1, ATP7A, ATP8A2, ATXN1L, ATXN7, BBS4, BCL11B, BCL2, BCL2L1, BIK, BMP10, BMP5, BMP7, BRAF, BRCA1, C15orf62, C3, C8A, CA2, CA3, CAAP1, CACNA1E, CAPG, CAPNS1, CARD11, CARD9, CATSPER4, CBFA2T3, CCDC88A, CCL2, CCL3L3, CCNY, CD177, CD40, CD5, CD86, CDC42, CDHR5, CLIP1, CNOT9, CPEB1, CTR9, CYP7B1, DACT1, DCAKD, DDIAS, DDIT3, DERA, DGAT2, DHX58, DKK1, DNAJC10, DPH5, EID3, EIF2AK3, ENOSF1, EPB41L3, EPB41L5, EPHB1, EPS8L2, ERCC1, F2, FBXO40, FCER1G, FEZ1, FFAR4, FGF10, FGF7, FGF8, FGFR2, FIS1, FKBP4, FLT3LG, FOLR3, FOXA1, FOXN1, FOXO3, FXYD7, FYN, GAB1, GABRA5, GALNT7, GATA3, GFI1, GLI2, GNA12, GPD1L, GPM6A, GSK3B, GTF2B, GTF2I, H2BC5, HBQ1, HCLS1, HCN2, HEG1, HEXB, HIPK2, HLA-G, HMGCR, HMGN1, HNRNPM, HOXD10, HSP90AB1, HSPA6, HSPA8, IAPP, ICAM2, IDH3B, IFNA16, IFNE, IGF1, IHH, IKZF2, IL18, IL2, ILF2, ILK, INO80, INPP5D, INS, INSR, IREB2, IRS1, ISL1, ISLR2, ITPKB, IZUMO1R, JUP, KCNH3, KCTD17, KDM1A, KIAA1217, KIDINS220, KIF25, KIF26A, KIF5B, KRTAP9-1, LAMTOR1, LEMD2, LILRA4, LPCAT4, LRRC8A, MAP3K9, MAPK15, MCUR1, MEPCE, MICB, MIF, MKKS, MLC1, MLPH, MMP2, MMS19, MNDA, MRC1, MRPL22, MRPS5, MTIF3, MTMR2, MTOR, MYO1C, MYO1E, MYOM2, NAF1, NANOS2, NCBP1, NCOA4, NEB, NEDD4, NEDD4L, NEDD8, NEK1, NETO1, NEU1, NFRKB, NHLRC2, NLGN2, NLRP2B, NODAL, NOVA1, NOX5, NPNT, NR1H4, ODF2, OMG, OR4C45, OR6C76, OR8U9, OTX1, PAN3, PAX6, PCNA, PCOLCE2, PDE4D, PDGFRA, PDLIM1, PDZD7, PGLYRP1, PGM1, PGM3, PI4KA, PKD2, PLCH1, PLSCR3, PLXNB3, POU4F2, PPM1F, PPT1, PRAMEF25, PRB3, PRDX2, PRKAA1, PRKCD, PRKCZ, PRORP, PRPSAP1, PSAPL1, PSMA3, PSMA7, PSMB4, PSMD10, PSMD3, PSMD8, PSMD9, PTAFR, PTEN, PTGS2, PTPN11, PVRIG, QDPR, QPCT, RAB27B, RAB2B, RAB8B, RAD54B, RAPGEF2, RARB, RASA1, RBPJ, RFLNB, ROBO1, ROR2, RPL7A, RPS9, RRM1, RTF1, RUBCN, RXRA, SAP30, SCRIB, SELENOK, SELP, SH3KBP1, SHANK1, SHH, SHLD2, SHOX, SIDT2, SIPA1, SLC25A33, SLC44A4, SLC7A11, SLC9A9, SLF2, SMAD3, SMC1A, SMN2, SNAI2, SOCS6, SOHLH2, SPATA31D4, SPTA1, SSBP3, STARD13, STAT6, STX1A, STXBP1, TBC1D3, TBX21, TBXT, TCAF2, TET1, TGFBR2, TGIF2, THBS1, THOC2, THRAP3, TLR7, TMED4, TMSB4X, TNFRSF11A, TNIK, TNNC1, TP53, TPCN1, TRAF2, TRPC7, TRPM4, TRPM5, TTC21B, TTC7A, TXN2, UBAP1L, UBXN1, UCN, UCP3, USP4, USP46, UVRAG, VAMP8, VCAM1, VNN1, VPS41, VSTM5, WASL, WFDC10B, WNK2, WNK3, XDH, XKR7, YTHDF2, YY1, ZC3H12A, ZDHHC18, ZFP36L2
Column: bt-30-1-98-supple2.xlsx-GO_BP-Unnamed_379

Genes (350): ABL1, ABR, ACHE, ACTN3, ADA2, AIFM1, AK3, ANAPC7, APAF1, APIP, APOD, APOE, ARC, ARHGEF2, ARL5B, ASIC4, ATF5, ATF7IP, ATG5, ATM, ATOX1, ATP12A, ATP1B2, ATP2A2, ATP6V1G2, BACH1, BCL10, BCL2A1, BICD1, BIN1, BLOC1S6, BMP6, BMPR2, BRI3, C3AR1, C8B, CACNA1F, CACNA2D1, CACNG7, CADM1, CAPN3, CAPZA1, CAT, CBX8, CCK, CCL3, CCNB1, CCNB2, CD177, CD200, CD38, CD6, CD81, CD83, CDC73, CDH23, CEP290, CFLAR, CITED1, COL6A5, COLQ, COPS4, COQ8B, CXCL10, DDR1, DDR2, DDX1, EML3, ENPP7, EPC1, EPHB2, ERCC2, ERCC3, F2R, FASTKD4, FBP1, FBXO31, FBXO7, FCGR2B, FER, FGF12, FGF13, FGF23, FGF8, FGF9, FGFR4, FKTN, FLT4, FOS, FOSL1, FOXC2, FXYD6, FZD2, GAB1, GABRA6, GDI1, GGCX, GLI3, GLIS2, GNPAT, GOLPH3, GPC1, GPER1, GPHRB, GPM6B, GPS1, GRHL1, GRHL2, GSTA1, GSTP1, GTF2H1, GUCY2F, H2BC3, HAMP, HAND2, HBZ, HCK, HDAC1, HDAC2, HFE, HMGCR, HMOX1, HOXD11, HPX, HSPA8, HSPD1, HSPG2, HYAL2, ICAM1, ICAM3, IDH3G, IDO1, IFNA17, IHH, IL18, IL1B, IL23A, IL26, IL33, IL4, IMPDH1, INPP5K, INSM1, IRF1, IRS2, ISL1, ITGA1, ITGA2, ITGAM, JAK1, KANK1, KARS1, KCNB1, KCNS3, KCTD5, KDM1A, KDM4A, KIF1B, KIF22, KPNA7, KRTAP2-3, KRTAP4-4, L1CAM, LACRT, LCP1, LDLRAD4, LEP, LGMN, MAFF, MAP3K10, MAPK15, MAPK3, MAPK8IP2, MAPKAPK5, MAS1, MIF, MMP3, MOV10, MRPL41, MRPL48, MTBP, MYO10, MYO6, MYOZ2, NAA10, NAGK, NCDN, NCK1, NEDD9, NEK2, NEO1, NFKB1, NFX1, NLGN3, NOC2L, NOS1AP, NOS3, NOSIP, NOTCH1, NPTN, NR3C1, OGG1, OPA1, OR5H14, OR6C70, OR9G9, OTX2, P2RX1, P2RY12, PADI4, PAF1, PASK, PDCD1LG2, PDGFRB, PDX1, PGR, PHACTR4, PI4KB, PINK1, PKLR, PLEKHA8, PLSCR4, PMEL, PML, PMP22, POU4F3, PPP1R13B, PRF1, PRKAA2, PRKAG1, PROX1, PRPSAP2, PRRX1, PSMA4, PSMB1, PSMB5, PSMD10, PSMD11, PSMD7, PSMD9, PTBP1, PTEN, PTGER2, PTK2, PTP4A1, RAB26, RAB5A, RAB7B, RABIF, RAD21L1, RANBP2, RANGRF, RB1, RBPJ, RC3H2, RHOA, RICTOR, RIPK1, RNF152, RNF26, RNF34, ROBO1, ROCK1, RPL8, RPS10, RPTOR, RRM2, RTP2, S100A8, SALL2, SCFD1, SCGB1A1, SCN1A, SEC61A1, SELPLG, SEMA4C, SERPINA1, SERTAD1, SFN, SFPQ, SH3GLB1, SHC1, SHOX2, SIX4, SKIL, SKP2, SLC16A1, SLC16A8, SLC35D3, SLC6A3, SLC7A10, SLC7A8, SMCHD1, SNAI2, SNRPB, SNX33, SOST, SPATA31D3, SQSTM1, SRC, SRPK1, STIM2, STK11, STX17, STX4, SYN3, TAC1, TAOK3, TARBP2, TBC1D3H, TESC, TESK1, THY1, TIMP1, TLR8, TLX3, TMEM86B, TNIP2, TNNI1, TRABD2B, TRAF6, TRAPPC6A, TRARG1, TRIM27, TRIM32, TRPC1, TRPC5, TUBA1A, UBXN1, UFD1, USB1, UTP14C, VAMP2, VCP, VDAC1, VEGFA, VPS9D1, WDR19, WDR35, WIPF3, WLS, WNT3A, WT1, ZBTB16, ZC3H12D, ZEB2, ZFP36L1, ZHX2, ZSWIM5, ZSWIM8
Column: bt-30-1-98-supple2.xlsx-GO_BP-Unnamed_380

Genes (352): AACS, ACO1, ACSM2B, ACTN3, ADAM17, ADAM2, AICDA, ALS2, ANK3, ANXA1, ANXA8, AOX1, APLN, APOA4, APOC2, APOE, AR, ARF1, ARHGAP35, ARHGEF18, ARL3, ARMC8, ARRB1, ASPH, ATP1A1, ATP6V0A1, ATP7A, ATRX, BAD, BBC3, BCL2, BCL2L2, BECN1, BLOC1S2, BMP2, BMP4, C21orf91, C5, C8G, CACNB2, CALM3, CAPRIN2, CAT, CCL5, CCNB1, CCNE2, CD276, CD40, CD63, CDK19, CITED1, CORO1B, CREB3L2, CTPS2, CYP27C1, CYRIB, CYTH3, DCLRE1C, DDX3X, DEPTOR, DHFR, DHX58, DONSON, DPP10, DUSP26, EIF2AK4, EIF4A3, ERCC3, ERCC4, ESPL1, EXOC7, F3, FBXO7, FBXW5, FBXW8, FCER1G, FES, FEZF2, FFAR4, FGD2, FGF10, FGF13, FGF9, FGFR1, FHL2, FIGNL1, FLNA, FOSB, FOXA2, FOXC1, FOXC2, FOXH1, FPR1, FUS, FXYD4, FYCO1, FYN, GABPA, GABRB1, GCA, GDI2, GH1, GNA12, GOLPH3, GPI, GPR68, GPS2, GRHL3, GRIN1, GSTA2, GTF2H2, GUCY1B1, H3-4, HCFC1, HDAC2, HES3, HIPK1, HLA-E, HMGCS1, HOXD13, HRAS, HSP90AA1, HTR3E, HTRA2, IDH2, IFNA21, IFT38, IHH, IL1B, IL1RN, IL4R, IMPDH2, ING4, INHA, INHBA, INS, IRAK1, IRF4, ITGA2, ITGA4, ITGB1, ITGB1BP1, ITGB3, JAK2, JAM3, KALRN, KCTD21, KEL, KIF14, KIF18A, KLF4, KPNB1, KYNU, L2HGDH, LARP1, LARP4B, LAX1, LCE3D, LEP, LGALS9, LONP1, LPGAT1, MADD, MAP3K11, MAP7D2, MAPK11, MAPKAPK2, MEFV, MFSD2A, MGARP, MINPP1, MLH1, MLXIPL, MMD2, MMP8, MMP9, MOAP1, MRPL21, MRPL40, MRPS23, MSX1, MTCL1, MTF2, NABP2, NCK1, NCKAP1L, NDST1, NEDD4, NEGR1, NEO1, NFKBIZ, NGF, NIPBL, NKAP, NKX3-1, NME2, NOP2, NOS2, NOTCH1, NOTCH3, NOX1, NPSR1, NPTX1, NR1D1, NR4A1, NR4A3, NRBP2, NUCKS1, NUCLEOLIN, NUF2, NUP93, OBP2B, OPHN1, OR4N2, OR5H15, ORC1, OVOL2, OXCT1, P2RX7, PABPC4, PAM16, PAX7, PAX8, PCNA, PDE4A, PFAS, PGAP1, PHB1, PINK1, PIP4K2A, PIWIL2, PIWIL3, PKIA, PKM, PLA2G4F, PLA2G6, PRG2, PRKAR1A, PRKCE, PRPF6, PRR7, PRRX1, PSAP, PSEN1, PSMA5, PSMB6, PSMD11, PSMD12, PSMD4, PSME4, PTH, PTK6, PYCARD, RAB43, RAB5C, RAC1, RAD9A, RAPH1, RASD2, RBBP8, RBFOX2, RELA, RGN, RGS22, RHOC, RHOQ, RIN1, ROBO2, RPL9, RPRM, RPS11, RPS3, RS1, RSBN1, S100A9, SALL1, SAR1B, SAXO6, SCN1B, SEMA3E, SEMA6A, SERPINA5, SERPINB6, SF1, SHPK, SIX4, SLC16A1, SLC16A9, SLC1A2, SLC39A8, SLC44A2, SMARCA4, SMO, SMURF1, SNRPC, SNX10, SNX4, SOX8, SPA17, SPATA31D1, SPG21, SRF, SRPK2, SSH1, STAT3, STING1, STXBP1, SUPT20H, SYK, TAOK1, TBC1D32, TFAP4, TIMP2, TLR4, TMEM131L, TMEM250, TMIGD3, TNNI2, TPPP3, TRH, TRIAP1, TRIM72, TRPC6, TRPV4, TSG101, TUT7, UBE2Q1, UBQLN1, UBR5, UBXN8, UGCG, ULBP3, UNC79, USP50, VASH2, VAV1, VDAC1, VDR, VIP, VPS35, VRK2, VXN, WDR82, WDTC1, WIPI1, WNK1, WNT5A, WRAP73, YTHDF2, YWHAG, ZBTB1, ZNF655
Column: bt-30-1-98-supple2.xlsx-GO_BP-Unnamed_381

Genes (352): ACADM, ACER2, ACLY, ACVR1, ADAM17, ADIPOQ, ADIPOR1, ALDH3B1, ALOX15, ALS2, AMBN, ANGPTL8, ANKIB1, ANXA2, APOB, APOC3, ARCN1, ARHGAP35, ARHGEF7, ASAH2, ASS1, ATP1A1, ATP1A4, ATP1B3, ATP5ME, ATP6V0C, AURKB, BBS4, BCL2L1, BDNF, BEST1, BEST2, BFSP1, BICC1, BLM, BMS1, BRAF, BRCC3, BRDT, C21orf91, C5, C5AR1, C6orf89, C9, CACNB3, CAD, CAPRIN2, CAPZA2, CATSPERZ, CCNB1, CCNT1, CCP110, CD40LG, CDC73, CDH1, CDK11A, CDK5RAP2, CELF4, CEP192, CEP290, CFI, CLOCK, CNOT8, COPS7B, CPEB3, CRISPLD2, CRTAM, CXCL10, CXCR5, CYP4F12, DDX5, DNAJA3, DNAJB14, DTNBP1, DUSP26, DYNC1LI1, EEF2K, EPHB3, ERCC4, ERF, ERO1A, ERRFI1, ESRP2, F7, FADD, FASTKD5, FCHSD2, FGD2, FGF10, FGF14, FGF19, FGF9, FGFR1, FGFR3, FOXD1, FPR2, FTHL17, FUT8, FYN, G0S2, GAB1, GABRA1, GABRB2, GATA4, GH2, GMFB, GOLGA4, GOLGA8N, GPR68, GPX1, GSN, GSTM3, GTF2H3, GTPBP4, H3C13, H4C9, HCN3, HDAC9, HELT, HEXB, HFE, HMGB2, HMOX1, HNRNPU, HPN, HSP90AB1, HYAL1, IFNB1, IGF2R, IGFBP5, IL1RN, IL2, IL3, IL6, INHBA, INPP5E, INPP5J, INSL3, IRF7, IRF8, IRS4, ISG15, ISL1, ISLR, ISY1, ITGA4, ITGA6, ITGAM, ITGB1BP1, ITIH5, IZUMO1R, JAK2, JAK3, JMJD8, KANK3, KCNA1, KCNJ2, KCNRG, KDM4D, KIF5B, LAMP2, LAT, LAT2, LCMT1, LEMD2, LGALS3, LHCGR, LPIN3, LTO1, MAD1L1, MAPK8IP2, MAPK8IP3, MAPT, MARVELD3, MET, MGARP, MINAR1, MIOX, MKKS, MMP12, MMP14, MMP28, MMP8, MPHOSPH8, MR1, MRNIP, MRPL38, MRPS33, MSRB1, MSX1, MSX2, MUC1, MUL1, MYOCD, NCKAP1L, NCOA6, NELL1, NF1, NFATC2, NFKBID, NGFR, NKX3-2, NME1, NOP53, NOS1AP, NOTCH1, NOTCH2, NOTCH3, NPAS1, NPHP4, NPTX2, NR2F2, OBP2A, OR10A4, OR4K2, OR51E2, OR5K3, ORC2, OTX2, OXTR, PAFAH1B1, PCNT, PCSK9, PDE4B, PDGFB, PDPK1, PGF, PGM5, PHOX2B, PI15, PKP4, PLA2G1B, PLEKHG2, PLK1, PLN, PLXNA3, PNPT1, PODXL, POFUT2, PPARA, PPP2R1A, PPP2R3C, PREX1, PRKAA1, PRKAR1B, PRMT1, PRR7, PSMA6, PSMB2, PSMB7, PSMD10, PSMD11, PSMD12, PSMD13, PSMD5, PSME4, PTAFR, PTGS1, PTH, PTHLH, QTRT2, RAB29, RAC1, RAC2, RAF1, RALGAPA1, RBL1, RBPMS2, REG1A, REP15, RFX2, RFXANK, RGS6, RHOA, RHOG, RIPOR1, RNF113A, RPL10, RPS12, RPS27A, RRP8, RTN4R, RXRA, S100A10, SARM1, SCD5, SCFD1, SCN2A, SEMA5B, SEMA6A, SERAC1, SERPINA5, SERPINE2, SETX, SFTPD, SIAH3, SKIC8, SLC16A2, SLC25A21, SLC2A9, SLC35A3, SLC39A3, SLC5A3, SLC9C1, SLIT2, SMAD3, SMR3A, SNAI1, SNRPD1, SNX3, SOCS7, SPCS1, STAB2, STAC2, STAT5B, STXBP2, SULF1, SVIP, SYT1, TAGLN3, TBX1, TCOF1, TFB2M, TFEC, THTPA, TIMP3, TLX2, TMED4, TMEM109, TMEM135, TNFAIP3, TNNI3, TRAK2, TRIM17, TSPAN12, TWIST1, UFL1, USH2A, USP49, VANGL2, VAV2, VWA1, WDTC1, WNK3, WNK4, WNT1, WNT11, WNT16, XBP1, ZNF318, ZNF365, ZSWIM6
Column: bt-30-1-98-supple2.xlsx-GO_BP-Unnamed_382

Genes (345): ACER2, ACTR3C, ADGRG1, ADGRG3, ADIPOQ, AK9, AKR1B1, ANTXR1, ANXA1, AQP1, ARHGEF10, ASB3, ATP1A2, ATP5PF, ATP6AP1, ATP6V0B, ATP6V1A, ATP7B, BAIAP3, BAK1, BANK1, BAP1, BAX, BCL2, BCL2L2, BMP1, BRAT1, BRCC3, BRD7, BRSK1, C6, CACNA1I, CACNB4, CAMK2A, CAPZA3, CAPZB, CCL11, CCN1, CCN3, CCPG1, CD200, CD27, CD47, CDC42EP4, CDK5RAP1, CDKL5, CENPW, CHD7, CHMP6, CHSY3, CIDEB, CLEC7A, CLRN1, CNEP1R1, CRBN, CXCL10, CXCL8, CYP4F2, DDRGK1, DDX60, DEFB103A, DHX8, DICER1, DLG5, DNAI2, DNAJC13, DOK4, ELOVL7, EPHB4, ERCC5, ERH, ETNK2, F9, FASTKD2, FBXL22, FCN1, FETUB, FGFR1, FGFR2, FGFR3, FLT1, FOXA3, FOXG1, FPR2, FUZ, FZD2, GALNS, GATA6, GDF6, GHR, GHRL, GOLGA4, GP1BA, GRB7, GRHL1, GSK3B, GTF2A2, GTF2H4, GUCY2D, H4C1, HASPIN, HAUS2, HAUS3, HDAC4, HECW1, HES1, HGF, HIF1A, HIP1R, HMGB1, HMOX2, HMSD, HOXA1, HRAS, HSPD1, ICAM1, ICOSLG, IFI16, IFI27, IFNW1, IFT74, IFT81, IGF1, IGFBP5, IKZF3, IL27, IL36B, IL6, IL6R, IL7, INA, INSIG1, INSM1, IRF7, IRS2, ITGA2B, ITGA3, ITGAV, ITGB1, JARID2, JCAD, JUN, KANK1, KARS1, KCNB1, KCNJ11, KMT2D, KRTAP9-4, LAMA1, LCMT2, LEMD2, LEP, LGALS9, LIF, LRRC4C, LRSAM1, LSM4, LST1, M6PR, MAP1LC3B2, MAPK15, MECR, MGST2, MNDA, MOS, MPL, MRPL36, MSX2, MT3, MTMR7, MUC2, MYD88, NANOS1, NAPA, NCSTN, NDFIP1, NDUFA7, NFE2L1, NFKB1, NGFR, NLGN3, NLRX1, NOD2, NODAL, NOL9, NOTCH1, NOTCH4, NOX4, NPC1, NPSR1, NPY2R, NR1H4, NR4A2, NR4A3, NRIP1, NUCKS1, OGT, OPA1, OR2S2, OR4C3, OR4Q2, OR5K4, ORC4, OSGIN2, OXSR1, PAFAH1B1, PANX2, PATZ1, PAXIP1, PCSK9, PDE4D, PDGFC, PDGFRB, PEBP1, PELI1, PHRF1, PICALM, PIK3CA, PIM1, PKIB, PLA2G3, PLA2G4A, PLCL2, PLLP, PMCH, PNP, POC1A, POFUT2, POFUT3, PPARD, PPP1R3B, PRKAA1, PRKAR2A, PRKCE, PRKD2, PSEN1, PSMA1, PSMA7, PSMB3, PSMB8, PSMD12, PSMD7, PSME1, PSME3IP1, PTCH1, PTEN, PTGS2, PTK2, PTN, PTPN1, PTPN22, PTPN3, RAC2, RAC3, RAF1, RBL2, RELA, RGS2, RHBDD3, RHOBTB1, RICTOR, RNF14, RNF207, ROBO4, RPL11, RPL23, RPS13, RPS27L, RTN4R, RYK, RYR1, S100A9, SCN2B, SCNM1, SCO1, SDC4, SERPINB10, SETD1A, SETX, SFTPD, SGCD, SGCE, SH3RF3, SHISA5, SHISA7, SLC22A1, SLC22A2, SLC2A1, SLC2A8, SLC36A3, SLC39A10, SLC39A2, SLC40A1, SLC44A1, SLC5A5, SMG1, SNAP25, SNAPIN, SNCA, SNRPD2, SOS1, SOX2, SOX8, SPHK2, STAT6, STING1, STMN1, STXBP3, SUN3, SYT4, TBC1D28, TBC1D4, TBXA2R, TET2, TF, TGFA, THBS1, TIMP4, TNFRSF11A, TNFRSF1B, TNFSF12, TNNT1, TOLLIP, TREM2, TRIAP1, TRIM52, TRPV1, TTN, UBE2J1, UFD1, USP17L8, VGLL2, VIT, VPS28, WDR77, WNK3, WNT3A, WNT5A, WRN, XAB2, XBP1, XPA, ZAP70, ZFP36L1, ZSWIM4
Column: bt-30-1-98-supple2.xlsx-GO_BP-Unnamed_383

Genes (349): AACS, ABCB10, ABI3BP, ABL2, ACACB, ACBD5, ACIN1, ACSM2B, ACTN2, ACVR1, ACVR1B, ACVRL1, ADAM9, ADNP, AGPAT3, AHNAK, AKR1D1, AKT2, ALDH3B1, ANKRD27, ANXA1, ANXA2, AP3D1, APAF1, APOC1, APOL1, AQP1, AR, ARHGAP18, ARHGAP4, ARHGAP44, ARID1A, ARRB1, ATP1A3, ATP1B1, BACE2, BBS1, BCL11A, BCL2A1, BCL6, BICD1, BID, BMF, BMP5, BMP7, CACNA1C, CACNA1H, CAMK2G, CAMK4, CAMKMT, CAMSAP3, CASP1, CAST, CASTOR1, CBL, CCDC8, CCN1, CCN3, CCND1, CD28, CD83, CDC20, CDC73, CDCA8, CDK16, CEP85, CHMP5, CNIH2, CNOT10, CNOT8, COQ4, CWC22, CYFIP1, CYFIP2, DEPDC5, DHX9, DRG1, ENAH, EPB41L5, EPHA10, EPHB6, ERP44, ESR1, EXO5, F10, FA2H, FBXO5, FGF13, FGFR2, FGFR3, FGFR4, FGR, FHL1, FLT3, FMR1, FN1, FOXO1, FOXRED2, FRMD3, FUZ, FYN, FZD5, GABRA5, GAS6, GK5, GPC1, GPR35, GTF2B, GTF2I, H2AX, H4C4, HACD3, HAMP, HAVCR2, HCRT, HEG1, HES1, HGF, HLCS, HMGB2, HOXA3, HSF1, ICAM1, IFI16, IFIH1, IFNA2, IFNB1, IGF1, IGHMBP2, IKZF2, IL10, IL37, IL6ST, IL9, INAVA, INPP5D, INPP5K, INSR, ITGA4, ITGAL, ITGB1, ITGB2, ITPKA, JPH4, KARS1, KAT2B, KCNA1, KCNC1, KCNE2, KCNK3, KDM6B, KDM7A, KLHL10, KMT2B, KRTAP4-1, LCAT, LEPR, LIF, LIMK2, LIN28A, LIPM, LOXL4, LPAR3, LRRK1, LRTM2, MAS1, MBL2, MBTD1, MCPH1, MED1, MEIOC, MICB, MINK1, MLXIP, MPL, MRPL34, MT1HL1, MTOR, MUC3A, MXI1, MYC, MYCBP2, NCAPH2, NCKIPSD, NCOR1, NDUFA13, NEURL1, NF2, NFE2L2, NFIB, NFKBIA, NLGN3, NLRP9, NOG, NOS1, NPHP1, NPLOC4, NPNT, NPPA, NPY5R, NR1D2, NTF3, OARD1, OR4K13, OR4S1, OR6C65, ORC2, ORC5, OTX2, OVOL2, PAFAH1B1, PAGR1, PAK1, PAK2, PANK2, PDX1, PGM3, PGR, PHACTR1, PIGR, PIK3R3, PIM1, PIN1, PLA2G5, PML, POMC, POU3F2, PPP1R37, PRDM1, PRELID1, PRKAA2, PRKAR1A, PRL, PSMA2, PSMB1, PSMB4, PSMB9, PSMD11, PSMD13, PSMD8, PSME2, PTGDR, PTPN11, PXT1, RAC3, RALA, RAPGEF1, RARA, RASSF2, RAX, REST, RFESD, RGS2, RHBDD3, RHEX, RHOB, RIF1, RIGI, RLIM, RNF207, RNF216, ROCK2, RPAP2, RPL12, RPS14, RUFY3, RYR3, S100A7, S100B, SARAF, SCN3A, SDHAF1, SELENOT, SERINC1, SERPINA10, SERPINE2, SERPING1, SETD2, SFN, SHC1, SHISA9, SHTN1, SIK2, SIRT5, SIX1, SKP1, SLC22A4, SLC27A1, SLC2A4, SLC2A8, SLC35B2, SLC44A4, SLC6A4, SLC9A4, SLMAP, SMAD3, SMO, SNRPD3, SOCS5, SOCS7, SOX4, SPOCK1, SSH1, ST8SIA6, STARD7, STAT6, STK11, STOX2, STRBP, SUCNR1, SYT13, TBC1D7, TFAP2B, TFCP2L1, TFDP3, TGFB1, THBS1, TIA1, TMCO1, TMED4, TNIP3, TNNT2, TP53BP1, TRIB3, TRIM58, TSSK2, TWIST1, UBE2K, UCN, UHRF1, UNC5CL, UNG, URB1, USP17L7, VAMP1, VDR, VPS11, VPS35, WFS1, WNK2, WNT11, WWC1, XPA, XRCC5, XRCC6, ZC3H12A, ZDHHC12, ZFP36L2, ZNF703
Column: bt-30-1-98-supple2.xlsx-GO_BP-Unnamed_384

Genes (344): ABCB9, ABL2, ABLIM3, ACADS, ADGRB3, ADIPOQ, AGPAT4, AICDA, AK9, ALAD, ALKAL2, ALPK1, ALX1, AMBP, ANAPC15, APLP1, APOC1, APOE, APOH, APP, AQP3, AREG, ARHGAP12, ARL2BP, ATF5, ATG3, ATG4C, ATP12A, ATP13A2, ATP1B2, ATP6V1G2, ATP7A, BAX, BBS4, BCOR, BEND3, BMP7, BMPR1B, BRCA1, BRD2, BRIP1, C14orf39, C1QBP, CACNA1G, CALM1, CAPNS2, CARD10, CASC3, CASP1, CAV1, CCL21, CCR2, CD27, CD46, CD74, CD84, CDC73, CDKL3, CHMP2A, CHMP4A, CLASP1, CLEC4D, CLMN, CPAP, CPNE5, CPVL, CREB3L1, CRIPTO, CXCR4, CYP4F12, DCLRE1B, DDX39B, DHRS4L2, DHX15, DNAJC13, DNAJC27, DOCK8, DPPA3, EGLN1, EIF2AK4, ELP5, ENPP7, ENY2, EOMES, EPCAM, EPO, ERN1, ERO1A, EVI5, F11, FBXL18, FGA, FGF20, FGFR1, FGFR2, FGFR4, FGG, FKBP1A, FKTN, FLT3LG, FOXH1, FPR3, FSHB, GABRB1, GABRB3, GALP, GP6, GPM6A, GRAP2, GRB2, GRN, GTF2H1, GTSE1, H2AZ1, H4C6, HAS2, HCFC1, HDAC2, HDAC4, HEXB, HHEX, HMGB2, HMGN2, HNMT, HOXA3, HOXA5, HSPA2, IDE, IFI27, IFNG, IFT20, IFT52, IFT74, IGF1, IGSF9B, IL10, IL36A, IL7R, INSIG1, INSIG2, IRAK1, IRGM, ISL1, ITGA6, ITGAM, ITGB1, ITGB1BP1, ITGB3, ITPKB, KCNC1, KCNC2, KCNMA1, KIT, KLHL10, KRTAP4-5, LCP1, LDB1, LDLR, LGR4, LHX3, LIMK2, LMAN1, LPIN1, LRRC26, LRWD1, MAP1A, MAP3K1, METTL14, MIF, MRPL32, MSN, MST1R, MTNR1B, MUC4, MUL1, MYC, MYOZ2, NARS2, NCOR2, NDC1, NF1, NFKB1, NFKBIL1, NHEJ1, NLRP10, NMUR2, NOCT, NOTCH1, NPC1, NPHP1, NPM1, NPPB, NPY5R, NRAS, NRG1, NRGN, NTF4, NTNG2, NWD1, OPHN1, OPN1LW, OR4K17, OR6C68, OR6C74, OVOL1, P2RY12, PAFAH1B2, PAK1, PAK3, PARP10, PARVA, PAX6, PDPK1, PEG10, PHB1, PHLPP1, PICK1, PIGA, PIK3CD, PIN1, PITX1, PLA2G6, PLCG2, PLPPR3, POGLUT1, POLR3B, POU4F1, PPIB, PRDM16, PRKAR1B, PRKAR2B, PRKRIP1, PRPS1L1, PSMA3, PSMB10, PSMB2, PSMB5, PSMD12, PSMD9, PSME1, PSMF1, PSPN, PTAFR, PTGER2, PTK7, PTPN1, PTPN6, PTPRC, RAB7A, RAF1, RAP1GAP, RAPGEF2, RARB, RELA, RET, RGS3, RHOC, RIPK2, RNF149, RNF169, RNF19A, RNFT1, RPL10A, RPL13, RPL23, RPS15, RRM2B, S100A10, S100A12, SARM1, SCN1B, SCN4A, SDAD1, SDHA, SEMA5B, SERPINI1, SETD7, SFRP1, SFTPA1, SHTN1, SIRPG, SIRT4, SKI, SKIC8, SLC30A5, SLC40A1, SLC6A3, SLC6A4, SLC9A1, SLC9A4, SLN, SMAD3, SMC3, SNAP25, SNRPE, SOX9, SPINK14, SPO11, SPP1, SSH1, ST6GALNAC3, STAP1, STIL, STK11, SUMO1, SUN2, SUPT5H, SWAP70, SYN3, SYNE2, TAF5L, TCAF2, TEX19, TFCP2L1, TFE3, TGFB3, THRSP, TMT1A, TNF, TNFSF4, TNK1, TNNT3, TNS2, TRAF6, TRAK1, TRIAP1, TRIB2, TSEN34, UBN1, ULK1, VAMP2, VAMP7, VAV1, VCL, WAC, WAS, WASL, WDR1, WDR35, WNT4, XRCC1, YWHAE, ZNF804A, ZP3
Column: bt-30-1-98-supple2.xlsx-GO_BP-Unnamed_385

Genes (347): ABCA6, ABL1, ACACB, ACADSB, ACER2, ACO1, ACTN3, ACTR3C, ACTR5, ADGRG1, AHCTF1, ALB, ANGPT1, ANKRD53, ANXA1, ANXA4, APC, APOD, APOE, ARC, ARF1, ARHGAP6, ARHGEF4, ARIH1, ARMC8, ARRB2, ASAH2B, ASIC1, ATG9A, ATP6V0A1, ATP6V0A4, ATP6V1B1, ATP9B, BAIAP3, BAK1, BCL11A, BCL2L1, BCL9L, BEX3, BMP2, BMP7, BNC2, BNIP3L, BRAT1, BRK1, C5AR2, CA3, CAB39, CACNA1A, CASP8, CAV1, CCL24, CCL3, CCL5, CCNT2, CD207, CD28, CD34, CD80, CD81, CDC42, CDH23, CLCA4, CLEC1B, CLEC4D, CLEC4G, CLEC5A, CNOT6, CNOT7, COG2, COQ10B, CORO1C, CSRNP3, CTNNAL1, CTNNBIP1, CXXC4, DLG5, DOCK6, DPF2, DTL, E2F8, EIF6, EOMES, EPGN, EPHA6, ERBB2, ESRRB, F12, FAM20A, FGB, FGFR4, FGG, FGR, FMR1, FN1, FOXJ3, FOXO1, FOXO3, FSCN1, FSCN2, FSTL4, FTHL17, FXR2, FZD4, FZD5, GABRB2, GABRE, GATA1, GATB, GDF5, GGNBP2, GPAM, GPC4, GPR35, GTF2H2, H3C7, H4C12, HCK, HDAC3, HDGFL3, HHEX, HIF1A, HIKESHI, HIPK2, HMGA1, HMGCR, HNRNPD, HOXA5, HOXA7, HOXA9, HSD17B12, HSP90AA1, IDH1, IFNG, IGF1R, IKBKG, IL10, IL12B, IL15, IL36G, INF2, INHBA, INPP5J, IPO5, IRAK2, IRF1, ITGA2, ITGA5, ITGAV, JADE3, JAK2, KANK1, KAT2A, KCNC2, KCNN4, KIF3B, KRTAP4-3, LGALS1, LIAT1, LMNA, LRRC26, MAD2L1, MAP3K3, MAP4K2, MAPT, MAVS, MDM2, METTL16, METTL8, MICU3, MKKS, MMP3, MND1, MOV10L1, MRPL11, MST1R, MSTO1, MT3, MTF2, MUC5AC, MYB, MYOD1, NABP1, NDFIP1, NDST1, NEUROG3, NFATC1, NFE2L2, NFKB2, NMB, NONO, NPHS1, NPM1, NPR1, NR5A2, NRAP, NRARP, NSD3, NT5E, NTF3, NTRK1, OLR1, OR4N5, OR6C3, PADI6, PAFAH1B3, PAK3, PALM3, PARVB, PDCD5, PEX3, PHOX2B, PICK1, PIGC, PIGR, PIK3CA, PIK3CG, PIK3R4, PKP2, PLCB1, PLP1, POLR3D, POLR3E, POU3F2, POU4F2, PPARA, PPP1R35, PPP1R9B, PRKAG1, PRKAR1A, PRKAR2A, PRKAR2B, PRKCA, PRKCD, PRND, PROK2, PSMA4, PSMB3, PSMB6, PSMC3, PSMD10, PSMD13, PSMD9, PSME2, PTGER4, PTPN11, PTPN23, PYCR1, RALA, RAP2A, RB1, RBM24, RBPJ, RCHY1, RECK, RFX3, RGCC, RGS4, RIMS1, RNASEH2B, RND1, RNF175, RNF186, RNFT1, RPA4, RPL15, RPS15A, RTL10, SAA1, SAFB2, SCARB1, SCN4B, SDHB, SEC16B, SEMA4G, SEMA5B, SERINC5, SHMT1, SIRT1, SIRT2, SIRT5, SIX4, SLC12A9, SLC40A1, SLC6A3, SLC7A14, SLC8A1, SLC8A2, SLF1, SLIT1, SMAD4, SMAD7, SMARCAL1, SNCA, SNRPF, SOHLH1, SOX10, SOX4, SOX7, SPSB1, SPTBN4, SPTBN5, SRC, SREBF1, SRF, SRGAP2C, STARD7, STMN1, SUPT6H, SYK, SYT1, TBC1D10C, TEK, TENT2, TEX19, TFF1, TGFBR1, TIMM21, TIPE2, TLR8, TMEM131L, TMEM38A, TNF, TNFRSF4, TNFSF11, TNFSF4, TNNI3, TPM1, TRAPPC6A, TRH, UFL1, ULBP2, USP6NL, UTRN, VAMP7, VEGFA, VPS28, VSX1, VTN, WNK1, WNT5A, XRCC6, YEATS4, ZBTB40, ZMYND8, ZNF502, ZNF771
Column: bt-30-1-98-supple2.xlsx-GO_BP-Unnamed_386

Genes (341): ABCA5, ABCB11, ABL1, ABR, ACD, ACO1, ACSF2, ACSM4, ADAM17, ALKAL2, ALX1, AMBP, AMELX, ANAPC11, ANAPC2, ANLN, ANXA2, AOC2, APAF1, APOC2, ARF1, ARHGAP1, ARHGAP10, ARHGDIA, ARHGEF2, ARHGEF3, ARID1A, ARRB2, ASH2L, ATAD1, ATP1A4, ATP1B3, ATP2A2, ATP6AP1, ATP7B, ATPAF1, BACE1, BACE2, BAD, BCL2L12, BCL6, BID, BIRC2, BMAL1, BMP10, BMP6, BMP7, BOK, BRAF, BRAT1, BRPF3, BTBD1, CACNA1B, CACNA2D2, CALCA, CALM1, CASP2, CAV2, CCAR2, CCDC66, CCL1, CCL28, CCR2, CD28, CD86, CDH20, CDK5R1, CDK5R2, CENPQ, CHD7, CHPT1, COBL, COPZ1, CPEB3, CRBN, CTDP1, CX3CL1, CYFIP1, DACT1, DAGLB, DAPK2, DCP2, DDO, DHX58, DICER1, DOCK4, DRAXIN, DUOX2, DYSF, E2F8, ELMOD2, ENTPD1, ERBB3, EXOC1, F2RL3, F5, FABP1, FGD1, FGF7, FGR, FKBP1B, FKTN, FLT4, FOXE3, FOXO3, FYB1, FZD7, G6PC2, GAA, GABRB3, GABRG1, GALC, GALNS, GATA2, GBF1, GJC2, GOLGA6C, GRAP2, GTF2H3, GTPBP1, H4C11, HAMP, HCFC2, HCRT, HDAC2, HHEX, HIF1A, HLF, HMGA2, HMGCS1, HORMAD1, HOXA1, HOXA10, HOXA11, HOXA7, HPD, HSP90AB1, HTR2B, IDO1, IFI16, IFI35, IGF1, IGF1R, IGF2, IL12A, IL18, IL6, ILK, INHBB, INPP5B, INTS3, IREB2, ISL1, ITGA2B, ITGAV, ITGAX, ITK, JAK3, JUN, KANSL2, KCNE1, KDR, KEL, KLF4, KLK3, KMT2D, KPNA6, KRAS, KRTAP4-2, LAMP3, LCK, LIG1, LIMK1, LMOD1, LNPEP, LRP1, LRRC7, LY96, MAG, MAP3K4, MBD5, MDM2, MECOM, MECP2, MINAR1, MMP8, MRPL13, MRPL39, MRPL9, MT2A, MUC6, MYC, MYH10, MYH14, MYOG, NCAPG2, NCK2, NCKAP1L, NECTIN3, NEDD4L, NEURL1, NEUROG3, NFATC2, NFKBIA, NLRX1, NR0B2, NR1I3, NR2F2, NRAS, NRCAM, NRDC, NTF4, NTRK2, NTRK3, NUP133, NUP58, OGG1, OR11G2, OR11H12, OR1D4, ORM1, PADI1, PAK2, PARD6A, PARN, PCGF2, PDE8A, PDZK1, PFN1, PHEX, PHF21A, PHF23, PIGF, PIK3C3, PIK3CB, PKM, PKN1, PLA2G6, PLCE1, PLS1, PLSCR1, POU4F2, POU4F3, PRKAR2B, PRKCA, PRKCD, PRKD1, PRKN, PRR5L, PSMA5, PSMB4, PSMB7, PSMC1, PSMC4, PSME1, PTCD2, PTGFR, PTPN2, PTPN6, PTPRC, RAB7B, RAF1, RALB, RANBP2, RANGRF, RAP1GAP2, RARA, RBFA, RBP4, RDX, RET, RFPL1, RGS2, RNF180, RNF34, ROCK2, ROS1, RPL17, RPS16, RTTN, SBNO2, SCARA5, SCN5A, SDHC, SERPINA10, SERPINE1, SGTB, SHMT2, SIRT4, SLC17A7, SLC34A1, SLC3A2, SLC4A5, SLC8A1, SLIT3, SMOC1, SNCA, SNRPG, SNW1, SOAT2, SOHLH1, SORL1, SOX11, SOX9, SPTBN4, SRC, SRF, STAR, STING1, SYK, SYT4, TAF7L, TARBP2, TARM1, TCAF2, TFF2, THBS1, TNFRSF1A, TNNT2, TNRC6C, TOX, TPM2, TRIM5, TRPC4, TRPM4, TSLIG2, UBR4, UBR5, UCN, ULBP1, USP13, VEGFB, VEGFD, WAS, WNT10B, WNT3, WNT3A, YWHAE, ZBTB7A, ZFPM2, ZNF423
Column: bt-30-1-98-supple2.xlsx-GO_BP-Unnamed_387

Paper: PMC8724844 (part 95 of 138)
